Paper: PMC11163233
Gene lists read by software from the paper's tables and supplementary files (Rummagene). Names were converted to human gene symbols, whatever the organism studied; row order is not kept.

Column: fcell-12-1295403.nxml-TABLE_2-Ensembl_stable_ID; fcell-12-1295403.nxml-TABLE_2-Symbol
Genes (9): C2CD4D DONSON N4BP2L1 PLEKHA4 BEGAIN SEZ6L2 NDUFAF6 BRI3BP SLC35A2

Column: fcell-12-1295403.nxml-TABLE_5-Gene_symbol
Genes (6): SERPINB5 PLEKHA4 TP63 N4BP2L1 RB1 BEGAIN
